Paper: PMC10243915 (part 15 of 17)
Source: Rummagene, which extracts columns of genes from supplementary tables. Genes are given as human symbols even where the study used another organism, and not in the table's order.

Column: uxad037_suppl_supplementary_table_s1a.pdf-372-HSD17B11
Caption: the pSS group compared with the control group, which are shown in Fig. 1A, **Supplementary Table S1**  Click here for additional data file
Genes (23): SLX1B, HSD17B6, HECTD2, DSG4, STX6, APEH, IL21, DNLZ, ZSCAN9, HEG1, AGBL4, ADORA2B, FRRS1, ANKRD34B, ADH1A, SLC28A1, RHD, BCL11A, PDCD2, PEX11A, PTPN5, DNAJB8, TMEM74

Column: uxad037_suppl_supplementary_table_s1a.pdf-373-GRK7
Caption: the pSS group compared with the control group, which are shown in Fig. 1A, **Supplementary Table S1**  Click here for additional data file
Genes (23): OR4Q3, LYN, CALCOCO2, PAGE3, ITIH3, SLC35C1, ACP4, NAP1L4, NCMAP, GPR179, CCT8, PPP3CB, WDR13, GREB1, KLF3, MMP14, CRIP3, DCAF4L1, GUCY1B1, ATP11A, GNG13, COX7B2, PLAA

Column: uxad037_suppl_supplementary_table_s1a.pdf-374-GJA5
Caption: the pSS group compared with the control group, which are shown in Fig. 1A, **Supplementary Table S1**  Click here for additional data file
Genes (22): MAP3K9, UNC45B, FKBP4, HDDC2, POU2AF2, MMP20, NAA16, VPS33A, MTTP, SPTBN2, PACRGL, PALS1, AGPAT2, RAB4A, NDUFB10, PDLIM3, IDNK, PHF21A, N4BP1, CPSF6, PNKP, PFKFB1

Column: uxad037_suppl_supplementary_table_s1a.pdf-375-LOC642420
Caption: the pSS group compared with the control group, which are shown in Fig. 1A, **Supplementary Table S1**  Click here for additional data file
Genes (29): TUBB3, KCNK4, CENPU, ACIN1, MAS1L, CD53, MCEE, UBASH3B, FNDC7, MED13, GRIK2, HSF4, MAPK4, EEF1AKMT1, CRIP1, HEBP2, ACSS2, FAM167A, N4BP2L1, APPBP2, ZCRB1, DYNLRB1, RASSF6, TACR1, CEP250, VTN, FTCD, SDF2L1, TMEM183A

Column: uxad037_suppl_supplementary_table_s1a.pdf-376-WDR24
Caption: the pSS group compared with the control group, which are shown in Fig. 1A, **Supplementary Table S1**  Click here for additional data file
Genes (28): ZNF106, GDPGP1, TMA16, SLC39A8, C16orf82, MIF, NOTCH2, FIG4, MERTK, SAYSD1, TEX26, PLEKHN1, EIF4A2, SYNGR1, ADPRHL1, ADAM12, SMYD4, SERPINA5, NBPF12, GCLC, ANGPT2, CCDC191, CAD, NXF3, CD81, ZNF112, DEF6, NOVA1

Column: uxad037_suppl_supplementary_table_s1a.pdf-377-LOC644593
Caption: the pSS group compared with the control group, which are shown in Fig. 1A, **Supplementary Table S1**  Click here for additional data file
Genes (23): ZNF335, MYSM1, ABCA7, HTR1F, PLEKHG7, RTL8B, BICC1, FAM110A, SLC25A19, MRPL4, KCNC4, KRABD3, GABRB3, OR2M2, METTL23, NPY2R, OR1J2, HOXB8, ATP9B, ITGB6, ARSD, OR4M1, MAP3K6

Column: uxad037_suppl_supplementary_table_s1a.pdf-380-SMYD2
Caption: the pSS group compared with the control group, which are shown in Fig. 1A, **Supplementary Table S1**  Click here for additional data file
Genes (26): RMDN3, RPUSD1, POLR2E, AMDHD2, LRRC66, TGM6, HECA, GUK1, CFAP45, UBE2J2, ACBD3, LOXL3, OR52H1, PLXDC2, CRHR1, ERO1B, FAM120A, WAPL, SLC35G6, MYH14, SPATA31A3, BOLA3, DSTN, IMP4, GOLGA8F, SPSB2

Column: uxad037_suppl_supplementary_table_s1a.pdf-381-SLC23A2
Caption: the pSS group compared with the control group, which are shown in Fig. 1A, **Supplementary Table S1**  Click here for additional data file
Genes (22): CDKAL1, TTI1, CXCL16, ESRRB, GSC2, AGO1, SYVN1, EHHADH, MICU1, GRIK5, MDH1B, FMO1, F3, GMDS, SSX4B, RAB37, TUBA4A, SOCS7, RBM24, PTK2, VPS18, DDX19B

Column: uxad037_suppl_supplementary_table_s1a.pdf-382-MEF2C
Caption: the pSS group compared with the control group, which are shown in Fig. 1A, **Supplementary Table S1**  Click here for additional data file
Genes (24): ZNF250, TMUB1, GCC2, RAB6C, SEPTIN12, ZNF587, GLOD4, CLEC17A, SHROOM4, FOXJ1, ZNF598, LRRC30, ADAM20, POMGNT2, PSPH, SMC1B, PIMREG, ICAM1, CLBA1, HACD1, PCOLCE, MIIP, SOWAHD, GPN1

Column: uxad037_suppl_supplementary_table_s1a.pdf-383-LOC647650
Caption: the pSS group compared with the control group, which are shown in Fig. 1A, **Supplementary Table S1**  Click here for additional data file
Genes (30): RNF169, RCN2, GABRB2, FGD3, TLR3, FBN3, ADGRG7, MSANTD4, PRMT6, KIAA0319, DENND5A, HGSNAT, POLQ, SDHC, IWS1, TMEM184B, CAMP, LHX4, TOMM40, CALCR, OR2AK2, TMED4, SMG8, OR1F1, PRR29, AOC3, PSMB5, GBF1, MYOG, SELENOV

Column: uxad037_suppl_supplementary_table_s1a.pdf-385-LOC100129785
Caption: the pSS group compared with the control group, which are shown in Fig. 1A, **Supplementary Table S1**  Click here for additional data file
Genes (26): DNAJC8, NCKAP5, INTS6L, ENTPD6, EFR3B, MAML2, CCDC7, ANGPTL3, TMEM69, H2AC14, HAS1, H3-3B, PDS5A, MAGEC2, KDM4D, DUSP21, GANC, LGR6, EIF3I, FADS1, TLN2, CXCL1, WDR3, MBOAT1, CABS1, CLDN19

Column: uxad037_suppl_supplementary_table_s1a.pdf-386-HSPC159
Caption: the pSS group compared with the control group, which are shown in Fig. 1A, **Supplementary Table S1**  Click here for additional data file
Genes (27): SS18L2, ENTPD3, TMEM256, SLC2A14, SLC35B4, OR2B2, COL17A1, CARMIL1, ARHGEF10, SLC68A1, MIPOL1, SULT1E1, CTAG2, CECR2, CDK16, DPY19L3, USP6NL, APBA3, ERLIN2, DNHD1, PRAMEF14, TMOD4, BMPR1B, NUP107, EEF2K, P4HA2, SCGB2A2

Column: uxad037_suppl_supplementary_table_s1a.pdf-387-TMEM231
Caption: the pSS group compared with the control group, which are shown in Fig. 1A, **Supplementary Table S1**  Click here for additional data file
Genes (22): SOCS6, ARHGAP24, HBQ1, POMZP3, RGS18, FBXO45, CTNNAL1, CEP120, FARSB, FJX1, UXS1, NALF2, ZFAND1, AIF1, MAP3K10, MCM3, XYLB, METTL17, PABPC1L2A, IAH1, HYPK, NAPB

Column: uxad037_suppl_supplementary_table_s1a.pdf-388-LOC643359
Caption: the pSS group compared with the control group, which are shown in Fig. 1A, **Supplementary Table S1**  Click here for additional data file
Genes (24): UFSP2, TOMM6, UBR7, H2AZ2, CLTC, GARIN5B, GRM7, GRPEL1, VANGL2, CCDC43, PTPRCAP, NAA60, YES1, OR4D5, NPHP4, MRGPRD, OR2L8, JPT1, PYGO2, PPP1R1C, FOXD2, DROSHA, HAP1, COMT

Column: uxad037_suppl_supplementary_table_s1a.pdf-389-TUBE1
Caption: the pSS group compared with the control group, which are shown in Fig. 1A, **Supplementary Table S1**  Click here for additional data file
Genes (25): CATSPERZ, ICA1L, PROX1, HSPB1, ENPP2, SBNO2, SLN, ACRBP, STAC2, CFAP184, SULT4A1, ZNF215, DHX34, LRRC73, PTTG1IP, GAS2L3, GABRR3, CDC37L1, C9orf57, TARS2, CDKN2B, SORCS1, STPG3, DPP8, USP33

Column: uxad037_suppl_supplementary_table_s1a.pdf-390-CGB2
Caption: the pSS group compared with the control group, which are shown in Fig. 1A, **Supplementary Table S1**  Click here for additional data file
Genes (26): ABHD6, GABPB2, POLR2J2, ZNF479, RCAN1, PSEN1, MEAK7, CFAP20DC, MRPL11, MTR, ZKSCAN5, TMEM135, SH3TC1, PIGP, CHML, ABAT, RRM2B, SDC1, CLCA4, ZNF813, H2AC17, DHRS7B, TNRC18, CNOT9, ITGA3, MS4A12

Column: uxad037_suppl_supplementary_table_s1a.pdf-392-LOC647050
Caption: the pSS group compared with the control group, which are shown in Fig. 1A, **Supplementary Table S1**  Click here for additional data file
Genes (26): FABP7, SPTAN1, DEAF1, DNMBP, SYNE4, ANKRD23, RNASE13, EMC6, TMEM208, MSL3, GALNT16, GRK1, LMF2, BMP5, LRRC3, MTFR2, POFUT3, CSAG3, SAMD14, OR52N4, RNF13, OR11A1, ATPAF1, SLC1A5, SUV39H1, WEE2

Column: uxad037_suppl_supplementary_table_s1a.pdf-393-LOC100130264
Caption: the pSS group compared with the control group, which are shown in Fig. 1A, **Supplementary Table S1**  Click here for additional data file
Genes (25): ZZEF1, CDK6, MCRIP2, DRC8, UPF3A, NXPH4, PIKFYVE, FAT4, NECAB1, LMOD2, DEFB103B, RTL5, FOXL2NB, FAM20B, FAM90A17, ARFGEF1, TEX261, QNG1, DNAAF2, AQP1, PLPP5, AMMECR1L, CCDC91, CRISPLD2, MYL1

Column: uxad037_suppl_supplementary_table_s1a.pdf-394-LOC100128547
Caption: the pSS group compared with the control group, which are shown in Fig. 1A, **Supplementary Table S1**  Click here for additional data file
Genes (23): WASHC1, RAD51AP1, MRPL23, ZMIZ2, CKM, EIF2S1, METTL4, AKAP9, PDE5A, OR2A25, LIAT1, PPIF, MAST2, DBNDD2, NUP153, CARMIL2, CREBBP, SIGLEC9, NDOR1, ZNF146, RFXANK, PNMA3, GOLIM4

Column: uxad037_suppl_supplementary_table_s1a.pdf-395-PDE4D
Caption: the pSS group compared with the control group, which are shown in Fig. 1A, **Supplementary Table S1**  Click here for additional data file
Genes (25): TMEM254, RDH13, LAMTOR4, EXOSC2, SBF1, HAUS2, ATP10A, SPACA6, ZBTB42, ECH1, CD200R1, GSTA3, FAM194C, SRMS, NAMPT, RRP9, XKR6, UBXN7, KLHL8, DSE, DYNLRB2, FAM227B, SYNM, SERPINI2, TAL2

Column: uxad037_suppl_supplementary_table_s1a.pdf-397-PLCL4
Caption: the pSS group compared with the control group, which are shown in Fig. 1A, **Supplementary Table S1**  Click here for additional data file
Genes (26): SMIM11, TMEM63B, SYNRG, LSM10, AIFM2, ZNF207, DCHS2, CDC14C, FAM24A, FAH, SACK1F, GMIP, ASGR1, CLEC3B, C11orf52, NOP16, PPP1CC, PIM2, PRODH2, GRIN3A, GSTA4, TSHZ3, IL17RA, HSP90B1, DLG1, ASPG

Column: uxad037_suppl_supplementary_table_s1a.pdf-398-STRN4
Caption: the pSS group compared with the control group, which are shown in Fig. 1A, **Supplementary Table S1**  Click here for additional data file
Genes (22): HAPLN3, ZNF181, MRGPRX2, MPND, SLC37A1, UPK1B, ABHD11, PIGV, CGREF1, PRDM15, GOLPH3L, TMEM87A, GTF2IRD1, MITF, MED6, DNAAF5, ZBTB35, DIS3, LAT, AQP8, SUMO2, ZNRF2

Column: uxad037_suppl_supplementary_table_s1a.pdf-399-SNORD55
Caption: the pSS group compared with the control group, which are shown in Fig. 1A, **Supplementary Table S1**  Click here for additional data file
Genes (24): HDAC8, RFXAP, ITPR2, SLC25A44, HELB, FILIP1L, CITED4, MTHFSD, GFM2, E2F6, UNC79, FAM50A, PEX16, QRSL1, NGRN, CCDC185, FAM90A8, CSNK2A3, RPUSD3, ZNF76, GPR146, ADH4, OR51A2, ACOT8

Column: uxad037_suppl_supplementary_table_s1a.pdf-400-CAPS2
Caption: the pSS group compared with the control group, which are shown in Fig. 1A, **Supplementary Table S1**  Click here for additional data file
Genes (22): DEDD2, STRAP, PCNP, APOC3, CDX4, CATSPER3, RNF213, TMEM260, PHAX, STAG1, PDE8A, SVIP, KCTD1, LTK, RANBP10, FAABTP, METTL25, NDNF, NKX3-1, DCUN1D4, MYO5A, H3C15

Column: uxad037_suppl_supplementary_table_s1a.pdf-401-MCCC2
Caption: the pSS group compared with the control group, which are shown in Fig. 1A, **Supplementary Table S1**  Click here for additional data file
Genes (22): TERB2, WRAP73, LCE2A, SLC10A4, ANTXR2, WDR64, KRTAP12-1, AKR1B10, MTCH2, EIF6, MCFD2, POGK, ANKRD24, IRX4, ZNF780B, MKX, ANKIB1, CELF6, FYCO1, SCARF1, MARS2, MACROD2

Column: uxad037_suppl_supplementary_table_s1a.pdf-402-KCNG4
Caption: the pSS group compared with the control group, which are shown in Fig. 1A, **Supplementary Table S1**  Click here for additional data file
Genes (22): C17orf58, NAB1, SASH3, DDX59, RERE, MED14, RFC2, CHMP2B, PLD4, TUBB6, XPO5, RPL23, FCRLA, AFAP1L1, DOP1B, TUBAL3, CDH6, PROX2, RAB12, NSA2, EFCAB5, GUCY1A2

Column: uxad037_suppl_supplementary_table_s1a.pdf-404-KRT3
Caption: the pSS group compared with the control group, which are shown in Fig. 1A, **Supplementary Table S1**  Click here for additional data file
Genes (23): ZNF223, NELFA, URM1, POLR1B, NOSIP, DCAF4L2, MAGEA12, ZNF805, GFM1, DEFB134, MCCC1, PLEKHA3, CMBL, SLC67A1, MC4R, NR0B1, APOBEC2, RABEP1, EIF1AY, SYT14, MEGF8, DR1, PIN4

Column: uxad037_suppl_supplementary_table_s1a.pdf-405-HMGCL
Caption: the pSS group compared with the control group, which are shown in Fig. 1A, **Supplementary Table S1**  Click here for additional data file
Genes (24): NACAD, SLC11A2, PALMD, FAAP24, YIPF5, BICDL2, TMEM116, GCN1, RAB13, WWC2, RAD50, ZNF184, CLDN14, RPL6, SLC9A6, ING3, DOP1A, MIEN1, KIZ, IFT27, ZNF354A, BAIAP3, ATG7, LIN9

Column: uxad037_suppl_supplementary_table_s1a.pdf-407-HDAC6
Caption: the pSS group compared with the control group, which are shown in Fig. 1A, **Supplementary Table S1**  Click here for additional data file
Genes (25): TMPRSS11B, MYLIP, TFDP1, KLHL41, ZNF497, SPAG1, BRD2, RHCG, BORCS5, MBOAT2, DRD5, CTHRC1, UGDH, RBAK, FOSL1, GZMH, AHCYL2, TSG101, AEBP1, COPS7A, OMD, MRPL16, ST3GAL1, OSGIN1, CCNB3

Column: uxad037_suppl_supplementary_table_s1a.pdf-408-GTF2H3
Caption: the pSS group compared with the control group, which are shown in Fig. 1A, **Supplementary Table S1**  Click here for additional data file
Genes (21): DNTTIP2, CUL4A, AVEN, CD4, LRRC71, AVPI1, ERGIC1, LOC728743, MRPL30, SPNS1, KLK12, GDAP1, SNX6, MAP2K1, PTPRN, RAB21, CD177, PDE7B, DTX4, TCEANC, STMN1

Column: uxad037_suppl_supplementary_table_s1a.pdf-409-RSC1A1
Caption: the pSS group compared with the control group, which are shown in Fig. 1A, **Supplementary Table S1**  Click here for additional data file
Genes (21): ALG13, ZSWIM6, PTGER4, PILRA, NBR1, SKA3, FAM81B, PAXBP1, NF2, SGSM1, KXD1, USP38, SMG5, FASTKD2, STAT4, PALM, SSPN, GGH, SLC25A33, DENND3, SACK1D

Column: uxad037_suppl_supplementary_table_s1a.pdf-410-LOC651864
Caption: the pSS group compared with the control group, which are shown in Fig. 1A, **Supplementary Table S1**  Click here for additional data file
Genes (23): RAI1, DAW1, MRC1, BPIFB3, SLC12A6, LIMD2, RHBG, EXOSC1, CYP4A11, ALKBH3, PSKH1, VSIG1, STING1, MRTFB, MDN1, GALK2, SSNA1, OR51E2, OSBPL6, TNFRSF19, FRMD7, PDIA3, TUT7

Column: uxad037_suppl_supplementary_table_s1a.pdf-412-SLC38A2
Caption: the pSS group compared with the control group, which are shown in Fig. 1A, **Supplementary Table S1**  Click here for additional data file
Genes (29): ZNF169, PRG3, SNRK, FOXC2, ATP1A3, SOX10, ITIH5, TGIF2LX, ZNF451, PIGX, MPV17L, ZHX3, TM7SF3, MXRA5, ITSN2, SALL4, A1BG, CHAF1A, HSD17B12, SLC35A4, SGPP1, NOL3, ZNF202, MSI1, GSTO2, NFKBIZ, WFDC10A, TRIB3, NAGLU

Column: uxad037_suppl_supplementary_table_s1a.pdf-413-APOB48R
Caption: the pSS group compared with the control group, which are shown in Fig. 1A, **Supplementary Table S1**  Click here for additional data file
Genes (22): DCDC2B, IL34, AFM, KIAA1586, AHSA1, SEC23IP, CREBRF, R3HDM4, SPOCK1, THUMPD1, SLC37A2, CCDC167, F8A3, CDH22, RNF148, PSME3IP1, PYCARD, CRY1, IL9R, LAT2, LRRFIP2, RIOK3

Column: uxad037_suppl_supplementary_table_s1a.pdf-414-IL6
Caption: the pSS group compared with the control group, which are shown in Fig. 1A, **Supplementary Table S1**  Click here for additional data file
Genes (22): STEEP1, LSM8, PLA2G12B, SYNPO, MATR3, TUBG1, GP1BA, KIR2DL5A, CHMP4C, HTR5A, OR14I1, ABCG4, ORMDL1, ZNF512B, POU2F2, S100A10, RILPL1, UGT1A7, RNF121, PRDM10, RCC1, DOK1

Column: uxad037_suppl_supplementary_table_s1a.pdf-415-LOC642118
Caption: the pSS group compared with the control group, which are shown in Fig. 1A, **Supplementary Table S1**  Click here for additional data file
Genes (25): ROCK2, RPL24, ERLEC1, RBMS3, SLC35F1, MAN1A2, GPRC5B, LAYN, ZC3H12D, TSPAN9, SLC23A1, PTS, RPRM, ZNF101, FES, FRAS1, APCDD1L, UNC5C, SPRYD4, S100A14, PPP2R5A, PLEKHH3, PACC1, COL5A1, HTN3

Column: uxad037_suppl_supplementary_table_s1a.pdf-416-LOC439994
Caption: the pSS group compared with the control group, which are shown in Fig. 1A, **Supplementary Table S1**  Click here for additional data file
Genes (23): SCPEP1, FMO2, SLBP, PHF19, GRXCR2, SIMC1, SEZ6L2, MRPL36, KATNB1, CCDC34, EIF1AX, C5AR1, IQGAP1, IL20RB, FAM89A, SLC9A4, TMEM121B, PCIF1, SDHB, CHD9, HLA-C, BNIP1, HADHB

Column: uxad037_suppl_supplementary_table_s1a.pdf-417-LOC440993
Caption: the pSS group compared with the control group, which are shown in Fig. 1A, **Supplementary Table S1**  Click here for additional data file
Genes (22): DNHD1, CLSTN2, XDH, GLRB, ZFP36, FABP12, DZIP3, PRSS36, HCN3, SIGMAR1, SPDYE1, CDHR2, BEST1, ABHD13, PCDHGB6, ZSCAN25, RABGGTA, USP48, UBE2E3, PTPN13, SIX6, TDRD1

Column: uxad037_suppl_supplementary_table_s1a.pdf-418-LOC100134711
Caption: the pSS group compared with the control group, which are shown in Fig. 1A, **Supplementary Table S1**  Click here for additional data file
Genes (25): CYP27B1, MAD1L1, NEDD1, MAGEL2, LSAMP, CHRM2, SNAP25, MACROH2A1, TIMP4, BCLAF1, ZNF26, ACTR5, OR2J2, PRDM4, HAAO, PTPN4, COQ4, CREB3L2, ALYREF, ZNF586, SPAG4, TMLHE, ITM2A, DRGX, PLA2G4E

Column: uxad037_suppl_supplementary_table_s1a.pdf-419-C9orf114
Caption: the pSS group compared with the control group, which are shown in Fig. 1A, **Supplementary Table S1**  Click here for additional data file
Genes (23): STK35, CD28, XK, CTSE, GAGE12E, POGZ, FAM20C, PIGS, CD59, NSFL1C, LAMTOR2, ATP5F1D, TRHDE, RNASE10, DUT, ZDHHC3, ENTPD4, RAB42, CUL9, ZNF429, AP3B1, THOC2, ZDHHC12

Column: uxad037_suppl_supplementary_table_s1a.pdf-420-DTX1
Caption: the pSS group compared with the control group, which are shown in Fig. 1A, **Supplementary Table S1**  Click here for additional data file
Genes (22): UTP23, FAM107A, SHISA2, GZMB, HNRNPC, CETN3, MAGOH, SRSF1, ATAD5, ASF1A, CD79A, PZP, NAT8, PI4KA, EFNA4, ZNF768, URB2, CHCHD5, SYNE1, MRPL27, KANK4, HIVEP1

Column: uxad037_suppl_supplementary_table_s1a.pdf-421-LOC100130648
Caption: the pSS group compared with the control group, which are shown in Fig. 1A, **Supplementary Table S1**  Click here for additional data file
Genes (27): BSPRY, CREBZF, GIT2, CXCL12, SLC51A, CEP78, SNRPB, LAIR1, CTTNBP2, LTBP2, CUL4B, PRR23E, TMEM209, RRAD, ISCA2, ATG4C, MTPAP, MAPK8IP3, NDUFA2, IL5RA, BEX2, NOX1, PEX11B, SHB, MMP1, CSAG3, HEPACAM

Column: uxad037_suppl_supplementary_table_s1a.pdf-423-CFP
Caption: the pSS group compared with the control group, which are shown in Fig. 1A, **Supplementary Table S1**  Click here for additional data file
Genes (29): ZNF529, PPP2CA, MBOAT4, N4BP3, WDR18, CPEB1, SLC9B2, MAFK, CBX6, MPDZ, PLK3, SLC5A12, CBFB, INO80E, PLEC, MTCL2, FBXL19, PRKAR2B, ITPKC, PLPP3, NIBAN3, DSG1, SEMA3D, GLYR1, AKNAD1, ARMC3, LUC7L, CHST3, CLEC1B

Column: uxad037_suppl_supplementary_table_s1a.pdf-424-C9orf84
Caption: the pSS group compared with the control group, which are shown in Fig. 1A, **Supplementary Table S1**  Click here for additional data file
Genes (24): AMZ1, COX10, SLC17A2, PCYT1B, KCNK2, DEFB123, TOMM20L, OR52M1, SDK2, SOX6, UPRT, SWAP70, DOCK7, FCGR2A, YJEFN3, ATP5MJ, IGSF11, RNASEH2C, OR10V1, PDGFRL, RGP1, TACR3, TBX5, CBR4

Column: uxad037_suppl_supplementary_table_s1a.pdf-425-FABP5L7
Caption: the pSS group compared with the control group, which are shown in Fig. 1A, **Supplementary Table S1**  Click here for additional data file
Genes (21): GATAD1, VPS16, PPP1R9B, CRABP1, HTATSF1, FAM124A, NBPF20, LSM2, PAPPA2, DNHD1, TSPAN10, VRK1, FBXL15, FHIP1A, YJU2, SIK1, ARHGAP17, OAZ3, SRP54, ARMC6, CACNA1S

Column: uxad037_suppl_supplementary_table_s1a.pdf-428-LOC729342
Caption: the pSS group compared with the control group, which are shown in Fig. 1A, **Supplementary Table S1**  Click here for additional data file
Genes (23): ELANE, NHLRC4, FSBP, HIRA, MCM3AP, TMPRSS12, PDIA5, DNAI1, ZNG1F, UTRN, MYL4, SON, TRPV4, TM4SF1, DRC2, PRM3, CELF1, RAD23A, CCDC62, GATD1, HTN1, CD37, ANKLE2

Column: uxad037_suppl_supplementary_table_s1a.pdf-429-ITGB2
Caption: the pSS group compared with the control group, which are shown in Fig. 1A, **Supplementary Table S1**  Click here for additional data file
Genes (24): OR13C5, CPLANE2, IL5, MGRN1, RNF130, LRRC15, ZNF311, SPATA21, ZIC1, WNK1, CAMKV, FOXRED1, DIPK2B, NR4A1, SIGLEC6, OR2L2, GHRL, NT5DC2, ARL6IP5, APP, LTA, VWA3B, TFDP2, HRAS

Column: uxad037_suppl_supplementary_table_s1a.pdf-431-DNAI2
Caption: the pSS group compared with the control group, which are shown in Fig. 1A, **Supplementary Table S1**  Click here for additional data file
Genes (22): NTS, MVB12B, MYBBP1A, FLT4, SHISA4, AMMECR1, TUBGCP6, KYAT3, ANKRD31, ENPP1, ESX1, ISG20L2, XIRP1, LMAN1, USP12, PNPLA1, ARFGEF3, TM9SF3, RRAGC, AREL1, ATP6V1C2, NFYA

Column: uxad037_suppl_supplementary_table_s1a.pdf-432-LOC100132948
Caption: the pSS group compared with the control group, which are shown in Fig. 1A, **Supplementary Table S1**  Click here for additional data file
Genes (26): KRTAP27-1, ATAD2B, RIMBP3C, SLC22A4, OR5D14, MC5R, NPPB, OR10C1, CCDC50, ZNF273, HLA-DQA2, ZNF440, RPAIN, BRPF3, CCPG1, RUMY1, C9, CHN1, ST6GALNAC5, CEP63, NKIRAS2, ADGRE2, BCOR, ADH6, RBL1, DUOX1

Column: uxad037_suppl_supplementary_table_s1a.pdf-433-TMEM41B
Caption: the pSS group compared with the control group, which are shown in Fig. 1A, **Supplementary Table S1**  Click here for additional data file
Genes (28): SYT4, PFDN2, C11orf16, KNTC1, USF1, TRA2B, MEF2B, OSGIN1, CTSS, FBXL2, ZNF254, DNAJB9, SRD5A1, CNFN, NR2E1, CD8B, MAPK1IP1L, GJC2, TRIM4, GPRC6A, CAPN6, OR10A3, ANKAR, COL2A1, GEMIN5, ZNF510, CATSPER1, OSR2

Column: uxad037_suppl_supplementary_table_s1a.pdf-434-TOE1
Caption: the pSS group compared with the control group, which are shown in Fig. 1A, **Supplementary Table S1**  Click here for additional data file
Genes (33): SNX11, PXT1, FBXO41, CFAP52, YIPF1, IL31RA, UMPS, GPR157, ZFYVE19, CHST13, OMG, UQCRC1, OR2T4, DUSP9, HOMER3, SHOC2, MTO1, CNGA3, GIGYF2, ARMH3, ANXA10, PIK3R6, NSUN5, PKHD1L1, BABAM2, GDPD2, AFG2A, PWWP2B, ELOC, TESPA1, RNF207, FAAP100, FBXL8

Column: uxad037_suppl_supplementary_table_s1a.pdf-435-LOC642168
Caption: the pSS group compared with the control group, which are shown in Fig. 1A, **Supplementary Table S1**  Click here for additional data file
Genes (23): NHLRC1, SMUG1, SETD7, INTS2, LIPJ, CFAP74, TACO1, DDN, EVI5, SERTAD4, CEP89, CARD14, ZNF57, BATF, ACSL1, ANKRD54, MRPL48, CMTM4, CHSY1, GSTZ1, AARS1, CRYBB2, ZIC3

Column: uxad037_suppl_supplementary_table_s1a.pdf-436-LOC649771
Caption: the pSS group compared with the control group, which are shown in Fig. 1A, **Supplementary Table S1**  Click here for additional data file
Genes (22): CSTF2T, IFNL3, ESCO1, SLMAP, VPS26C, CCT6A, FAM13B, STX17, NFIB, GFUS, TLX2, PNOC, C6orf47, TET1, TEKTIP1, GPHRB, VPS36, NSG2, NUDT7, FANCA, ASTN1, HMGN3

Column: uxad037_suppl_supplementary_table_s1a.pdf-439-LOC729737
Caption: the pSS group compared with the control group, which are shown in Fig. 1A, **Supplementary Table S1**  Click here for additional data file
Genes (24): ZNF182, YME1L1, NIPA1, RUSC2, MTHFS, ZNF541, RNF20, MPZL2, SESN2, DNAJC12, SUFU, TTC23L, SRSF7, PAQR6, HBM, SMIM19, IBSP, SH3RF3, PKMYT1, LRRC59, TNFRSF13C, ANKS1A, HCAR2, RCAN3

Column: uxad037_suppl_supplementary_table_s1a.pdf-440-LOC100133123
Caption: the pSS group compared with the control group, which are shown in Fig. 1A, **Supplementary Table S1**  Click here for additional data file
Genes (21): KCTD13, NCR2, OR4C13, BROX, TBC1D3I, TSPAN3, MYO1D, TNFAIP2, SPESP1, CHCHD3, CCR8, ARHGEF6, IARS2, CALN1, ALB, MAP4, UBE2F, TTBK1, GPATCH4, RBMXL2, PRAP1

Column: uxad037_suppl_supplementary_table_s1a.pdf-441-NPFFR1
Caption: the pSS group compared with the control group, which are shown in Fig. 1A, **Supplementary Table S1**  Click here for additional data file
Genes (27): ABCC3, CCDC186, ERCC6L2, SEC22A, ABI1, SAR1A, ACOT11, ALPI, KLRC1, PPDPFL, GET3, DNAJB11, HSD17B14, TRAPPC10, TFF2, KIAA1143, DIMT1, TET1, MUC4, ATXN7L3, ZNF331, GLS2, RORA, ZNF839, BCHE, CDC20B, C12orf71

Column: uxad037_suppl_supplementary_table_s1a.pdf-443-FAM123B
Caption: the pSS group compared with the control group, which are shown in Fig. 1A, **Supplementary Table S1**  Click here for additional data file
Genes (28): PAPOLG, PLGLB1, TNC, ADAM8, RNF133, CSK, MSL3, FLRT1, RPS25, TTLL5, TLNRD1, GPC2, DCUN1D3, CIMIP2A, LIN52, PRPH2, SLITRK2, ETFRF1, GDPD4, ZNF740, ANKRD13C, DMRT1, FBXO15, ACAD10, ALDH4A1, MREG, PPME1, VPS11

Column: uxad037_suppl_supplementary_table_s1a.pdf-444-LOC645929
Caption: the pSS group compared with the control group, which are shown in Fig. 1A, **Supplementary Table S1**  Click here for additional data file
Genes (30): CD46, CFL1, PLSCR2, FAM167A, SLC30A10, ABT1, PCDH1, COMMD5, CAPSL, MCM9, WDR17, GAS6, FAM131A, CHMP6, USH2A, ADGRL4, FSCN1, CCDC158, CTNS, KCNK3, BPGM, LZTR1, DLGAP2, MRPL28, RTP2, COX6C, LIPF, PEX7, GLCCI1, ADAM15

Column: uxad037_suppl_supplementary_table_s1a.pdf-445-LOC220930
Caption: the pSS group compared with the control group, which are shown in Fig. 1A, **Supplementary Table S1**  Click here for additional data file
Genes (28): ZCCHC17, PELI2, SMG7, C17orf100, PCDH17, RECQL5, HECTD1, SLC9A8, LURAP1L, SF3B1, RBMY1F, WNT4, TMEM79, DNAJC11, OR11G2, PKN1, RUSF1, PARG, CCNG1, SF3A2, TRIM61, ZDHHC16, WNT9A, CDA, SLC12A2, CFLAR, SPATA31H1, KRT82

Column: uxad037_suppl_supplementary_table_s1a.pdf-446-PROL1
Caption: the pSS group compared with the control group, which are shown in Fig. 1A, **Supplementary Table S1**  Click here for additional data file
Genes (25): SLC35A3, CGB8, ATP6V1G2, ZNF239, PLA2G2D, TMEM168, HOMEZ, LMF1, GNG2, SH3BGR, CLPB, NKAIN3, SIRT1, IER2, ADAM9, CKAP5, SF3B5, GGNBP2, C4BPA, MAP3K11, MRPL41, CHRD, CARM1, TMEM88, CDCP2

Column: uxad037_suppl_supplementary_table_s1a.pdf-447-LIN37
Caption: the pSS group compared with the control group, which are shown in Fig. 1A, **Supplementary Table S1**  Click here for additional data file
Genes (23): SMIM14, STAMBP, PRAMEF20, ATG101, IPO8, VHLL, RPRD2, IARS1, PPP1R9A, PAN3, PHLPP2, TYROBP, BCO2, NFIX, CNKSR3, FRY, ISLR, F5, TRNP1, SP4, NDST1, CRLF2, CCDC116

Column: uxad037_suppl_supplementary_table_s1a.pdf-448-COL4A2
Caption: the pSS group compared with the control group, which are shown in Fig. 1A, **Supplementary Table S1**  Click here for additional data file
Genes (29): WAC, PLIN3, NEK3, CSNK1A1L, POFUT4, MED17, DCLRE1A, BRD9, PDLIM1, DNAJC19, DEFA4, GARIN1A, LCE1B, TAF12, TSTD1, WDR54, CANX, VWC2, CCNDBP1, ABRAXAS2, TPD52L2, CLEC2L, TRMT10A, SDHA, GPR137, MSH4, RAD51, ME3, PCDHB10

Column: uxad037_suppl_supplementary_table_s1a.pdf-449-DAGLA
Caption: the pSS group compared with the control group, which are shown in Fig. 1A, **Supplementary Table S1**  Click here for additional data file
Genes (26): RPL9, SLC39A5, HDHD2, RPL7, MICALL2, PHF21B, IFNAR2, FCHSD1, HEMK1, ARIH1, DRC10, PRADC1, PPIAL4C, PARP2, FMNL1, HILPDA, IKBKB, ATOH8, OR10T2, HOXA2, SGTB, CA5A, STK11, PLCXD1, MTSS2, CFAP57

Column: uxad037_suppl_supplementary_table_s1a.pdf-451-SIRPB1
Caption: the pSS group compared with the control group, which are shown in Fig. 1A, **Supplementary Table S1**  Click here for additional data file
Genes (27): DISP3, OR51I1, CLDN22, CABLES2, GHSR, PRR20B, FIBP, CDCP1, WTIP, PDE6G, HNRNPH1, P2RX6, FBXL13, AJUBA, CRACR2A, PPY, DBF4B, KIF3A, SAPCD2, TMEM132C, PEX19, NOL11, EGR4, LIPN, AR, MAGEA2, ZNF385B

Column: uxad037_suppl_supplementary_table_s1a.pdf-452-LOC442517
Caption: the pSS group compared with the control group, which are shown in Fig. 1A, **Supplementary Table S1**  Click here for additional data file
Genes (21): MGA, SARDH, TSR1, KCNJ9, ROBO4, NEK8, BARX1, MDH2, SNAI1, SETD5, BEST4, UFD1, NLE1, KCNE1, CABP4, POU2AF1, ECSCR, ISYNA1, AKT2, STRIP2, MYDGF

Column: uxad037_suppl_supplementary_table_s1a.pdf-454-LOC100133997
Caption: the pSS group compared with the control group, which are shown in Fig. 1A, **Supplementary Table S1**  Click here for additional data file
Genes (25): IGSF6, RGMA, NPB, CD19, BAIAP2L1, CALD1, MAT2A, KIR2DL2, ZNF728, ZNF747, TMEM44, TEX35, TRIM67, PFAS, ARHGAP29, HSF5, IL17C, SPATS2, ERI1, PLEKHM1, MAPK14, CIMIP6, CAMTA1, XRCC5, PLAG1

Column: uxad037_suppl_supplementary_table_s1a.pdf-455-SPANXN5
Caption: the pSS group compared with the control group, which are shown in Fig. 1A, **Supplementary Table S1**  Click here for additional data file
Genes (24): HOXD4, ZNF20, TCEA1, SPIB, EPM2A, C1orf210, IGFLR1, BAHD1, NID1, SEMA6B, COL16A1, PCDHGA9, IQCH, MAP7D3, PCDHGA4, ZNF713, PUS3, PHF20L1, ACLY, EIF2A, NYX, APC2, PPP1R3B, TOR3A

Column: uxad037_suppl_supplementary_table_s1a.pdf-456-DUSP2
Caption: the pSS group compared with the control group, which are shown in Fig. 1A, **Supplementary Table S1**  Click here for additional data file
Genes (21): CACNA1F, HNRNPH2, MYCT1, GPX5, FETUB, GEMIN6, PTPN9, PLG, CXCL2, ZSCAN30, THUMPD3, CCL18, PSME3, PDCD5, POLA2, SACS, AOAH, EML3, TBX22, PRDM1, TMPRSS13

Column: uxad037_suppl_supplementary_table_s1a.pdf-457-LOC650095
Caption: the pSS group compared with the control group, which are shown in Fig. 1A, **Supplementary Table S1**  Click here for additional data file
Genes (22): ZMYM3, NAE1, PRIM2, NLRP13, SENP1, CT47A7, CYC1, FUT2, HDAC4, FLRT2, UBN1, CYGB, FABP2, SLC4A7, GNPDA1, ISOC1, TFF3, DUX4, CHRNE, SCN9A, ZNF721, GARIN4

Column: uxad037_suppl_supplementary_table_s1a.pdf-458-LOC652656
Caption: the pSS group compared with the control group, which are shown in Fig. 1A, **Supplementary Table S1**  Click here for additional data file
Genes (21): ASAH2B, PRKAG1, C6orf118, PTGIR, CDH19, THTPA, HIF3A, TXNL4B, OTUB1, RECQL4, SLC38A5, CEMP1, C11orf65, CT45A5, CWC15, USP28, MRPL24, SREBF2, ITGB1, DRC7, SLC10A5

Column: uxad037_suppl_supplementary_table_s1a.pdf-459-LOC642726
Caption: the pSS group compared with the control group, which are shown in Fig. 1A, **Supplementary Table S1**  Click here for additional data file
Genes (26): KCNG2, SFTPB, DYNLL1, HBA2, ELMOD1, SELENOP, NPR1, FAM91A1, PEF1, ACCS, ACKR5, PLXNC1, MPPED2, PGM2L1, ZNF77, RASSF5, PECR, MAPT, ZSWIM5, GSR, SLC50A1, TMEM176A, TMEM64, ALPK1, C2orf76, PLEKHF2
